Gene lists read by software from the paper's tables and supplementary files (Rummagene). Names were converted to human gene symbols, whatever the organism studied; row order is not kept.

Genes (13): UBE3A, EOMES, PTBP1, FOXA2, CXCR4, SOX17, ID2, GSC, KDR, NANOG, GAPDH, PAX6, POU5F1
Column: 41419_2019_1738_MOESM2_ESM.docx-0-Gene
Caption: to GAPDH using the 2−ΔΔCt method. The primer sequences are listed in Supplementary Table **1**  Supplementary Table 1

Paper: PMC6591386
